Source: Rummagene, which extracts columns of genes from supplementary tables. Genes are given as human symbols even where the study used another organism, and not in the table's order.

Genes (429): HJURP, SERPINF1, CFLAR, FIGLA, DLK1, TCEAL2, FBXO21, JUNB, SCD5, ZGLP1, ARMC2, ATP6AP1, CABYR, FOLR1, INCA1, CFAP58, ID4, ANHX, F2, CAPZA2, CCDC73, PLEK2, CD74, HORMAD1, RBP1, DUSP23, RRBP1, CDT1, SHCBP1L, ATG7, MYBL2, COXFA4L3, NMU, LDHAL6A, WT1, GCNT2, JAZF1, RAB27A, PRSS50, LHX8, USP11, VCX3A, ID1, DMRTC2, NLRP5, FOXL2, JUN, OBI1, SQOR, RSRP1, POLE4, C18orf32, SMDT1, SCCPDH, PLK2, CDKN3, ARG2, SDC4, LIN7B, MESP1, BEX3, UBXN11, BTG1, JUND, NANOS3, CENPF, MSI2, CENPU, TUBA4A, ARHGAP15, C8orf88, DDIT4, HSPA1B, PRDX2, ASPM, NT5DC2, WEE2, COX4I2, TXNIP, COL1A2, VCX, LEPROT, MCTP1, CD151, ZP3, C6orf52, SPATA22, GSTA1, BBX, LY6K, ANXA11, NPW, BAIAP2L1, SPRR2F, TUBB2B, ST8SIA1, CD22, KCTD12, MT3, RNASE1, GREB1, CYP26A1, SLC66A3, ARHGEF33, SCML1, ZWINT, C19orf38, TCL1A, PAGE5, RAD9B, TADA3, NR1H4, HES1, HSF2BP, LSAMP, SYCP2, COX8C, UBE2C, SYCE3, LHX9, KPNA7, HSF2, ZFAND2A, ARHGAP45, IFITM3, UBE2S, POLR2A, NKAP, FTCD, SOHLH2, LAD1, CHCHD10, PHLDA3, CYSTM1, TCF4, SLC25A31, CCNB1, ANKRD46, PRC1, DDX4, STRA8, PLP2, ADA, SAT2, EGFL7, BCAM, SMARCA2, WFDC2, CADM1, SPDYA, DCAF4L1, COL1A1, COL3A1, PDE8B, CDKN2D, KRT19, MAF, CDCA5, SPO11, GALNT13, CCNI2, EPB41L3, KLHL35, CD99, SLC39A4, PFN2, NDFIP1, PTN, PNCK, ALDH1A2, SMS, DGKB, TCEAL9, UBLCP1, ESX1, ARHGAP5, COMT, TNRC6B, TOX3, SAT1, BRDT, DUSP9, NPY, SSR4, COL11A1, CAST, IGFBP7, TPX2, NLRP7, TCEAL4, MARCKS, FAM133A, SYCP3, VAMP2, DMKN, NOTCH2, IVNS1ABP, HLA-A, SMAGP, HOPX, PAGE2B, HDAC9, NANOG, IGFBP4, H1-2, TDRD1, EPN1, IQCB1, FOXR1, TEX11, AK1, CRYM, ID3, CCNE2, MVP, GNG4, JAG1, GDF9, GTSE1, HLA-C, UXS1, JPH2, C1orf146, ANXA2, MND1, TOB1, ARHGAP18, IFITM2, TM7SF2, TXN, IGF2BP3, SMC1B, CHIC2, GINS2, VPS26A, BTG2, PLAAT3, HDAC5, FANCL, EID1, TESC, DERL3, SMC4, ACAT1, CENPA, FATE1, PPM1N, PDPK1, FOS, COCH, NBPF15, ZBTB43, EPHX1, B2M, CFL2, NFIA, EFCAB10, MED31, CSRP2, SHD, PDPN, SLC3A1, HLA-B, PSMG4, GLRX, ID2, ZFP36L1, BEX1, POU5F1, SFRP1, MED16, PAX6, RUNX1T1, PFKP, PAGE2, REC8, GNAS, SOX15, G0S2, TPM4, CSF1R, HECTD1, PRKAR1A, PSMA8, TUBA3D, NUSAP1, TRAF2, TEX12, DPEP3, DNAH10, PTBP2, TUBB8, MEIOC, H1-0, C5orf58, CLSPN, MAJIN, AMH, CCND1, NBPF10, CAV1, CFD, FBXW12, RARRES2, SH2D4A, CCNA2, TSPYL2, THY1, CFAP300, FHL1, UNG, P4HA2, UBA5, TLE6, HSPB1, CTSH, CALCOCO2, VRK1, NLRP2, BST2, TRMT44, RDH10, IFI27L2, MT-ND4L, S100A6, C5orf47, PIM2, EVL, PITRM1, VIM, ITM2C, SPART, OOSP2, GARIN5A, ULK4, PDHA1, FDXR, NPB, ZPBP2, CALD1, MEIS2, ESCO2, PABPC4, MTUS1, INHA, DPPA5, STX8, C14orf39, CCDC152, MEIOB, MAD2L1, WIPF3, TIMP1, ACTL8, CTRB2, CLMB, GATM, PTTG1, SLC25A6, PEG3, BAALC, TMEM163, STK31, SH3GL2, QKI, LGALS3, UBE2W, CAV2, SPARC, TUBA1A, TEX101, PTPMT1, ASZ1, LGALS1, CNRIP1, GNPDA2, APOC1, DSEL, AAMDC, GLIPR2, FAM9C, SLC38A8, EMX2, LMOD3, VCX2, GADD45G, DCN, NUPR1, TOP2A, STAG3, DCAF4L2, DUSP1, SOHLH1, TMSB4X, BIRC5, AP1S2, PSTPIP1, BAZ1A, SLC16A1, PLD3, EMB, PODXL2, RAB40B, PRKAR2B, ZNF711, TACC1, SYCP1, DMRTB1, TBC1D17, SPTSSA, APOA1, IRF2BP2, S100A13, L1TD1, APOE, UNC13C, IGF2, MKI67, SERPINB9, GJA1, VCX3B, PTOV1, ACTG2, ELAVL2, GPHA2, ISYNA1, BOLL, EGR1, TIMP2
Column: mmc11.xls-B_DEGs_of_FGCs_subtypes-Table_3B_DEGs_among_different_subtypes_of_FGCs
Caption: Supplementary Table S3

Genes (145): EIF4A3, SOX17, GMPR, CDT1, PGP, DCAF13, NENF, CNIH4, SUPT16H, RAC1, HAT1, SPRING1, EXOSC8, TIMM8A, CMAS, PCNA, IGFBP2, CCNB1, TBC1D7, WDR77, NDUFAF4, SYCP3, VRK1, PIM2, PSMD12, MT-ND3, CPVL, BAMBI, PDIA3, HENMT1, PRPSAP1, KLHL35, MMP24OS, PCSK1N, BTG1, RSU1, C12orf75, BRIX1, CDK1, KPNA2, EEF1E1, TRMT6, RAD51, LHX1, FARSB, UTF1, TAF10, TEX30, ATP5F1D, CACYBP, CENPV, VIM, DNAJB1, NR6A1, SNX2, NAE1, CDX1, POLR1C, EIF1AY, BIRC5, MCM3, MAEL, GTSF1, PPP1R14C, BUB3, PLPP1, DDX39A, UNG, NOP53, FEN1, SFR1, CKS2, PDHB, H1-10, CHEK2, PDCD2, SPC25, BRI3, SERPINI1, CLDN6, APOE, CENPA, TOP2A, BUD23, PCCB, KIF22, NDN, MCM7, ARL6IP1, PBK, PHLDA3, APOO, ZFP36L2, IFITM1, CTSL, NUSAP1, TRAPPC4, GRN, RPS4Y1, RPN2, SRM, C5orf58, EIF2S1, UQCRC1, STOM, PTMS, DSN1, YBX3, ORAI1, ACAT2, NUP37, YBX1, PTTG1, HSPH1, CTSV, KLF4, AK5, EBPL, CCNB2, TUBG1, GGH, G2E3, DEPP1, RPA2, HSPA5, HSP90B1, UBE2C, VDAC3, EXOSC9, MAGEB2, PRIM1, MLEC, FRAT2, CHCHD10, RUVBL1, SRGAP1, NETO2, UBE2T, SLC25A33, AKIRIN1, PGK1, ATP6AP2, MAD2L1, LMO2, SLC35D2
Column: mmc10.xls-A_7W_PGC_DEGs-Table_2A_DGEs_between_PGCs_of_normal_embryos_XX_and_XY_and_PGCs_of_XO_embryo
Caption: Supplementary Table S2

Genes (5): SPARC, DLK1, TAC1, KRT19, PCP4
Column: mmc10.xls-C_Basic_information_for_markers-Table_2C_Basic_information_on_genes_invloved_in_this_work
Caption: Supplementary Table S2

Genes (52): KRT19, SOX9, KRT18, HERC5, IGF2, DCN, TMEM123, C7, SPARCL1, CITED1, BCAM, TNNT1, SERPINA5, AMH, CXCL12, ZFAND5, SPRR2F, CKB, S100A10, HMGA1, KRT8, NICOL1, TNNI3, G6PD, INHA, CTSV, COL1A1, TCEAL2, APOA1, CYSTM1, WNT6, IFI27L1, BEX1, FATE1, CLU, EZR, PODXL, PLAAT3, GATM, GSTA1, TSHZ2, SERPINF1, SUSD3, NPY, ABRACL, EMX2, REEP6, ALDH1A2, GADD45G, COL3A1, DLK1, PLP2
Column: mmc14.xls-B_Male_Soma_DEGs-Table_6B_DEGs_of_testicular_somatic_cells
Caption: Supplementary Table S6

Genes (20): TAC1, FOS, DNAJB1, JUN, EBPL, BTG2, GATM, ATP5F1D, ECRG4, SPRR2F, HSPA1B, ODC1, NPY, APOE, PPP1R15A, NDN, ZFP36, H1-10, IGFBP2, IER2
Column: mmc1.pdf-1-PTMS
Caption: Supplementary Figure S1Basic information and comparison of expression patterns between an abnormal 45, XO embryo and normal 46, XX/XY embryos A. UMAP cluster map showing the cells from the two technical replicates of a 15 W male embryo and from fetuses at same developmental stages. B. UMAP showing the clusters identified by Seurat package. Different colors represent different clusters. C. UMAP cluster map revealing the distribution of doublet identified by DoubletFinder R package, which was related to Table S1. D. Box plot showing the number of genes detected and the ratio of reads mapped to mitochondria in different cell types. E. UMAP clustering map showing the distribution of male and female cells and XIST expression. Female cells, pink; male cells, sky blue. Colors from gray to purple represent low to high expression levels. F. Heatmap showing the expression profile of somatic cell marker genes in normal embryos (46, XX/XY) and an XO embryo (45, XO). G. Heatmap showing the expression profiles of PGC marker genes in XO, normal female (XX), and normal male (XY) embryos, which was related to Table S2. H. Violin plot showing several genes that were highly expressed by somatic cells or PGCs in normal embryos. I. Violin plot showing highly expressed genes in gonadal somatic cells and/or PGCs from an abnormal XO embryo. J. UMAP cluster map showing the genes differentially expressed between a normal female embryo (XX) and a Turner syndrome embryo (XO). Endo, endothelial

Genes (26): RGS2, EFEMP2, TPM2, CCT8, ID3, MYL9, LGALS1, CXCL12, ARL4A, TSHZ2, HSP90B1, PCDH18, PEG3, HHIP, APOA1, RPS4Y1, TPM1, CALD1, POSTN, EDNRB, SPARC, COL1A2, C7, RARRES2, GPC3, HSPH1
Column: mmc1.pdf-2-UBC

Genes (212): SMC4, MAPK13, CAPN12, KIF22, SLMAP, RRM1, CCNA2, TK1, NR2F2, PFN1, PTTG1, PLAC1, AURKB, ID3, PSMD9, UBE2C, FOXL2, NUSAP1, RAB11B, CENPN, CDC20, HSPA6, DBN1, DEK, TOP2A, PHLDA1, ITM2C, TUBA1B, PSMC3, ITGB3BP, PTGDS, IFI6, IGFBP5, HMGA2, CALB2, GTSE1, MAGED2, NPY, DSEL, ANXA6, KPNA2, ANXA2, YWHAQ, KLK11, CNN3, SERPINE2, TACC3, CCNB2, NEK2, SMC2, CKAP2, LYPD1, LGALS3, CDKN3, GGH, RASL11B, HSPA1A, DNAJB1, ILF2, SFRP1, BST2, SKA2, MAD2L1, ANP32E, MCM7, MDK, XBP1, SACK1D, TSPAN7, UBE2T, REG3G, TPX2, NDC80, BIRC5, LRRN3, CDK1, GJA1, DLK1, HSPA5, ZWINT, HNRNPM, WNT2B, KIF23, ERH, FBXO5, NR1H4, CRABP2, MFAP4, COL6A2, TUBA1C, ISLR, PDGFRA, GADD45G, PCNA, IER2, GPC3, DTYMK, H4C3, WIPF3, ARL6IP1, LMNB1, MKI67, COL9A3, RAD21, ARL4A, HNRNPA0, EPSTI1, KIFC1, TMSB15A, RRM2, NICOL1, PET100, KIF20B, TSC22D3, CRIP1, GSTA4, SNAI2, NUF2, IGF2BP2, PRC1, TUBB6, CENPF, CPA2, TUBB4B, HDAC2, CKS2, PLAAT1, ASPM, H2AZ1, HSPA1B, TAC1, PCOLCE, MGST2, RBMX, BUB3, TNNT1, GSTA1, COL1A2, TIMP3, SPC25, MDH1, CRYM, HMGA1, CDCA3, COL1A1, EMP3, CYSTM1, JPT1, HMGB2, CENPW, CCNB1, ARL4D, PSMA4, PGRMC1, FHIT, HJURP, PLD3, HMGB3, NRK, PLK2, CCDC34, NCAPG, DUT, MFAP2, MIS18BP1, CPVL, PCLAF, HMMR, MXD3, CDCA8, TSC22D1, CXCL12, DNAJC15, VCAN, CENPK, PLAAT3, RBBP7, RANBP1, ADI1, CKS1B, SNRPD1, PHGDH, STRA6, DNAJC9, PPP1R15A, IGF2, PODXL, PIMREG, FOS, DLGAP5, H2AZ2, IGFBP2, TMEM98, SDC4, SREK1IP1, PBK, NBEAL1, CENPA, CXCR4, CCDC73, EZR, STAR, KCTD12, MAGED1, LBR, GABARAP, PEG10, NMU, CALU, KRT19, MLLT11, TSPAN8
Column: mmc15.xls-B_DEGs_of_Female_Soma-Table_7B_DEGs_of_ovarians_somatic_subtypes
Caption: Supplementary Table S7

Genes (1222): RNF212, VEGFC, STYX, CDC20, LY6E, MED18, DEPDC7, TSPY1, SRBD1, ALAD, TMEM107, SOX15, CCDC171, PAOX, DPPA3, UBAC1, TMTC4, ID3, GMCL1, TACC3, EARS2, BRD3, IQCE, PTPN4, MGAT5, FAM162A, LTBR, CTSK, HSBP1L1, ALKAL2, EPHX4, ZNF438, TCL1B, ZBTB24, STON2, FKBP7, PDK1, ATP8A1, CRIP2, ZNF624, WNT3, ZNF571, DYNC2I2, LGALSL, VPS13A, UNC119, MDGA2, PDCL, S100PBP, ARHGAP12, FBXO32, GMEB1, TAC3, RMND1, FANCC, C6orf136, SETD4, PGF, MINDY2, YPEL2, SMAGP, SEMA4D, EGFL7, PAG1, FNBP1L, GRP, RASA3, CDCA2, PALM3, FEN1, GRAMD4, FAM133A, MED12L, CHEK2, ADAMTS1, KIF2C, BFSP1, FCHO1, CDCA5, SAP30L, ASPM, GBP1, LAMA4, IRS1, CCDC28A, RNF168, SYTL4, MLLT3, NR4A3, RYK, TDRD5, GCAT, LENG1, C15orf61, MGME1, LRIG1, YEATS2, FBN1, KIF16B, NFATC2, RAMP2, SLC47A1, GINS3, L3MBTL2, HYLS1, TTC32, SUSD2, SPSB2, PNMT, HELLS, SPESP1, PET117, ZNF350, RASGRP2, ETS2, FAM162B, KRTCAP3, IRAK1BP1, ARHGAP19, C19orf47, TBX1, NT5M, NTHL1, COL5A3, TDRD10, RCAN1, STARD10, ZNF597, CLDN10, IL12A, KICS2, TGFBR2, ZYG11A, TECPR2, NIF3L1, AURKA, FBXO17, SCARA3, CYP2R1, ITGA5, NRIP3, MBP, ST6GALNAC3, LPCAT1, SCN8A, PLAC9, NLRP2, NKAIN4, COL24A1, C1QTNF4, POPDC3, PPP1R1A, ADAM23, RNF44, COG6, CEP85L, BEND4, ZNF397, HOXB2, TTK, ATXN3, TSPAN4, CDC7, CDCA7, CHD1L, KLHDC1, QPRT, LTBP2, SLCO4C1, CXCL1, MCM2, HERC5, ZNF560, GPT2, HOXB7, MORC1, SMC2, TNFRSF18, TGFBI, HOXB3, PRKAB2, TSGA10, TEC, MED30, RMI2, USP28, ADAMTS12, MAD2L1, TDRD6, KIF15, KPTN, INTS8, MAN1C1, C6orf52, STK33, ZNF329, EPHB4, WNK3, HORMAD1, BRCA2, A1BG, SYBU, SFR1, MAGEB1, VPS8, ZNF891, TPD52, TMEM98, CAPG, TYW1B, TRIML2, NID1, TSACC, ENG, LIPT2, FKBP11, KLHL35, NEDD1, SENP8, RGS20, PPP2R3A, NATD1, SUCLG2, CCDC73, MYOM2, DUSP19, FGGY, BARX1, RHOD, TMEM53, TIMP3, SHE, IGF2BP2, DPPA2, YPEL1, NARF, PPP1R3B, RBL1, ZNF486, LPAR1, CENPM, GAL3ST1, ASRGL1, NFXL1, KDM4D, CATSPERT, SMYD3, YPEL3, PPM1N, DEPTOR, ZIK1, SLC7A7, DOCK11, RGS10, CREBRF, LIAS, HAUS8, TIPIN, PDIK1L, ZNF675, AXIN2, EEIG2, WDR31, DND1, LHX9, TBC1D5, RBL2, STRA6, PPP1R1B, MIS18BP1, USP1, ALDH7A1, BNC1, FANCL, KANK1, FBXO2, ZNF703, CASTOR2, FMN1, SNX24, PSTK, FRS3, PLEKHA8, PIAS4, GNAL, CCDC126, DNAH10, NDUFAF5, ZNF503, FAM76A, PYY, IL33, COL23A1, SLC2A11, SLC29A1, MFGE8, LPIN2, ZFP42, DOK5, ZNF98, BBS4, CLDN7, ZNF492, SHD, ALG11, ZNF766, STN1, ZNF296, FAM169A, TWIST2, ZCWPW1, ACTR3B, SRD5A3, ALKBH5, UNC5B, BARD1, CYB561, RAB6B, UBN2, LPXN, CHST2, ARHGAP11A, PGS1, ACTR5, GFRA3, IQSEC1, SOCS3, CDH3, H2AC1, CECR2, POU2F2, NUDT14, SLC66A3, DPH6, CENPE, KLF11, BTBD8, PCSK5, C12orf60, SIGIRR, KCTD7, CENPU, TSLP, TRAF5, THAP8, SH3TC1, NEK3, ADSS1, LIN28B, HGF, CBFA2T2, PXMP2, L1TD1, SLC2A14, DZIP1, OIP5, PCLAF, ERICH5, AURKC, DDX4, EFNA3, ZNF816, VGLL3, PGBD1, SYNGR3, MSX2, SPATA33, ACVR2B, FCGRT, COL5A1, PLAG1, ZNF823, GDPD4, KCNMB4, PHF7, APAF1, TBX2, PRRX2, CTSA, TLCD3A, OGFOD3, SPAST, CCNB2, CEP19, SMOC2, MICB, ROR2, PDE4A, HEXIM2, DHX35, SLC4A11, PERP, CEP192, RND2, GUSB, METTL22, GREM1, TYSND1, GSN, KCNV2, ZNF496, TNFRSF19, CACNA2D2, XRRA1, DNMBP, FZD8, SP5, ADNP2, ZNF577, KLHL12, TTLL1, COPG2, NRP1, MAGEB2, DUSP28, SLC16A10, GINS1, PIK3R3, MGMT, HJURP, SUGP1, DNAJC22, PIF1, CNNM3, TSPAN14, FHL1, GMNN, SIX5, MKRN1, KAT2B, PIAS1, SNX8, UBL7, SWSAP1, GSTO2, KLHL27, F8, MAGEA4, ING2, CCDC88C, PCMTD1, FBXO15, TTC31, ARHGEF33, ELOVL4, RCBTB1, SLC9A6, PRRX1, PROSER2, CRABP1, RBM24, CDC25B, CHN1, CNOT3, PIGV, TGFBR3, COX8C, FBN2, KLRG2, NEIL2, ZIM2, HAGHL, DPCD, PODXL, NDC80, PER3, JRK, RSPO3, DSG3, NDRG3, PAK4, TMEM116, CCNB1, ZNF2, ITGA8, PRC1, LTBP3, AP3M2, SUMF1, WNT2B, LY6H, AGA, EFNA1, KIF11, SAXO6, SOWAHC, SYCP3, PROM1, SUN3, ZNF582, THRA, NSL1, NEURL1, SWT1, MED9, ALDH1A3, ABHD10, PRR11, LRRC38, TIAM1, ARRDC2, HMGB2, GOLGA8A, DNAJC27, HILPDA, GSTZ1, WDSUB1, FRMD4A, TEDC2, WDR72, PSORS1C2, BLVRA, ZNF701, FSD1L, LDLRAP1, KHDC1, WIPI2, CXCL3, GAGE1, ABCG2, PTCH1, RSBN1L, ATP11C, TFB1M, KLHL24, C11orf65, PCED1B, VOPP1, DBN1, ZNF721, AUNIP, CKAP2L, SMAD9, FAM161B, ATG14, GIP, CCDC138, DMTF1, ZNF730, SPATA17, NT5DC2, CDKN2C, RAB3IL1, FILIP1, EXTL3, LBR, CCDC34, PIM2, TSTD2, NUSAP1, TEX264, CRISPLD1, GPC6, DZIP3, NBAS, CXCL2, RCAN3, ARL4C, ACP5, DONSON, WDR53, KANK4, ZNF429, FOXO3B, TMC7, COQ7, GDF15, UACA, PRIM1, RNF17, H1-4, CALHM6, FGD4, ZNF627, CHGB, GRIA3, APOE, NBPF3, EDNRB, ADD2, SOCS1, SLC16A4, PKP2, CENPC, FGD5, SLC7A3, CCDC7, CYB5R2, DPYSL4, RCN3, SOX11, SEMA3A, HAS2, NAGPA, RGMB, ETV4, ULK1, CERT1, GJA4, WWOX, SPP1, CCNO, PDCL2, CRIP1, SNAI2, CIBAR1, NR4A2, VENTX, RGS17, FZR1, IL7R, RAD51AP1, OBI1, LBH, ZRANB3, CTDP1, ZNF502, ZNF236, ISG15, CNTNAP2, SKA1, HAUS1, INA, ZNF99, GPHA2, RBPMS, ORC6, IL13RA2, HMGA2, SOX17, ISOC2, CAPN5, ELOVL6, UTF1, ZNF578, VCX, CLSPN, OCLN, C1orf216, RNF214, NUDT1, SMAD6, CABLES1, NUDT2, TAF9B, EFNB2, PBX1, NENF, CCDC121, TOX2, SLC26A2, ZNF667, ZNHIT2, TUT1, GABARAPL1, ZSCAN21, TUBGCP3, LOXL2, BSPRY, SKA3, SDC2, SPR, TDRD12, PDPN, PHTF1, CEP152, STIMATE, TFCP2L1, BUB1, CHODL, GPRC5C, FOXN3, CEP250, FGF18, F2RL3, MMP11, PODXL2, POU2F1, RIMKLA, ADAT3, CCDC15, SLC25A16, ZNF345, DGAT2, RNF24, GOLPH3L, TFAP2C, CDO1, SOX13, SPINK2, RNFT1, TRMT10A, TENT5B, LRRC28, FMN2, ZNF415, IFT88, WDR25, AK4, WDHD1, MARCHF3, GLDC, RECQL4, MRC2, CENPH, DLGAP5, MSC, GTSF1, ZNF57, S100Z, SMKR1, ALPL, HMGXB4, PTPN5, OSBPL1A, SLC49A4, PXDN, EFEMP1, POU5F1, OLFML3, ARHGAP29, PLTP, ADAMTS6, ADCY1, RAB3D, TLN2, ZSCAN32, CHRNA3, IL33R, TWIST1, COMMD9, EVL, FBP1, PPM1J, MARVELD2, KDM6B, KHDC3L, RBBP8, TRAPPC6A, FAM89A, NPW, SPRY1, PPIC, ATG4C, IFITM1, POLD3, HES4, CRHBP, ZNF277, TULP3, LIN7B, LDAF1, PRTG, FKBP1B, FANCG, ZFR2, RPUSD3, KANSL2, CENPO, OCEL1, FBLN1, DCAF4L2, SAP25, KDM7A, ASPHD2, KIF9, INPP5F, USP20, KIF23, FBLIM1, C5orf47, IGSF3, ALKBH7, HACD4, PAPSS2, ARHGAP31, DEDD2, ZNF10, AEBP1, ST3GAL4, TGFB1I1, ZP3, TRIM71, NR6A1, HPGD, IGFBP6, SERGEF, THAP3, ZNF501, DEMA1, CEP162, CDCA7L, PRR5, CCDC120, PCMTD2, INHBA, ETHE1, IRX4, MRE11, APOC1, GHR, BRDT, VANGL2, CREB3L1, RAB11FIP4, EPB41, AMOTL1, HSPA2, ELF3, PLBD1, UBE2T, GJC1, KIZ, XKR8, ENTPD8, ASB7, MAEL, GLIPR1, SIK1, ELMO1, TBC1D22A, RPRM, PCDH9, OARD1, HROB, ZNF16, RBM46, NUDT12, ZMYM1, ZNF200, PON3, EPB41L4A, SULT4A1, MND1, HDIP1, RPL39L, MAFF, SH3BGR, TADA2A, CENPN, DAZL, SYNE2, RAD51, BASP1, PEX14, DENND2C, AGL, NR2F2, FBXO44, SERPINI1, PDCD2L, PCYOX1, GPR161, DPPA5, GLYCTK, LOX, PCDH7, SHLD1, CCPG1, CCDC117, ZNF239, BIN1, KCTD6, C11orf91, TDRD9, PDE10A, REP15, MPHOSPH9, NMU, C15orf40, MLST8, CEP128, YJEFN3, MYCN, SPA17, SLIT2, ANKRA2, RRAGD, GPNMB, OTUD1, LHX6, RAB3IP, TUBD1, GKAP1, IMPA2, TSPAN9, DDIAS, PDCD4, EXO1, SCPEP1, CDS1, KIF21B, ZNF354B, NTNG1, VRTN, TBC1D2B, FPGT, CDH11, RGS14, EMX1, PRKX, CCDC144A, KIT, SPICE1, SPSB3, CENPF, SALL4, TFAP2A, TAFA5, PAQR3, CPAP, OSR1, H2AC14, STRADB, RBP4, PRDM15, JAG2, VSIG10, SS18L1, ATP7B, NDE1, CCDC77, TPTE, GPATCH3, OXT, MCM6, BIRC5, LRRIQ3, ANHX, TNNT1, FGD6, A2M, ATG16L1, TMEM17, DIPK1B, FSTL1, TRIM6, MYBL2, TUNAR, ZNF143, MYO1B, BGN, POLD1, SPATA24, UBE2L6, COL1A1, FUNDC1, PABIR3, HHIP, DDIT4L, GIN1, CST6, IGFBP2, ZNF771, HNF1B, BRIP1, MMGT1, ANLN, STEAP1, TUBB8, ATG2A, VAMP8, ASAP3, SCML2, SMIM14, ASF1B, RFESD, FSD1, FUCA1, EFEMP2, FAM124B, SAMHD1, CACNB3, PRAME, CFAP251, OAF, CPEB1, ZNF483, ZNF75D, STOX1, PREX1, HSF2BP, MGST1, ZNF844, CGB7, SLC66A2, GANC, NPFF, ABHD14A, DMRT1, FGFR1, TBCCD1, ACE, FOXRED1, RCBTB2, ZNF420, SLC43A1, SMC1B, PCSK1N, PARP16, ZGLP1, ERI2, C11orf96, NAGA, AFAP1L1, NFRKB, TAF5, RSPH9, ABTB1, TMEM65, GNG11, NPHP3, TPBG, SLC7A8, CTSH, MBD6, SULF2, LUZP4, POLRMT, TCL1A, NFE2L3, PLS1, ZNF704, RHOXF1, ADAMTS2, GNPTAB, IGFBP5, NNAT, NSG1, EXOSC9, MED11, PDGFRA, STC1, GMPPB, GPM6B, VGF, IFT80, RBPMS2, APBA2, LIG1, MYZAP, STK31, EMILIN1, PLXND1, ZNF500, REEP6, ECM1, TAF6, KCNG1, CABIN1, SLC29A4, PLCB1, RNF2, ZNF676, RNF130, CNRIP1, MAP2K5, HVCN1, ATAD2, ENPP1, POC1A, FAM184A, ZCCHC7, MAGEC2, NAA11, SFRP2, SCGB3A2, KNDC1, ZBTB39, N4BP2, ABHD6, CWF19L2, PFKP, FAM53B, STAM2, NFS1, TCF20, HDAC9, DTNB, INCA1, NPM3, AP5S1, ATP6V0E2, FGF7, TMSB15A, NFKBIZ, RAD54B, NANOS3, ERBB3, ACADS, RPS6KA2, GOLGA8B, HEY2, TFPI, TET1, MIIP, CBX2, CCDC18, CEP131, SYCP2, FNDC4, EGFR, RESF1, PIERCE2, SNX10, PTPN3, ZFYVE9, FGFR3, BNC2, PAAF1, IFT172, TMEM200A, H1-3, KNTC1, CABYR, ZC3H6, MAPDA, DBP, MAP7D2, PIWIL2, GULP1, CHEK1, PLEKHM3, HENMT1, ZNF729, TLE1, CAMK2G, SMCO4, PRPSAP1, DPPA4, FGF13, RGMA, RPP25L, ELAVL2, SNRK, KATNA1, SESTD1, OOEP, CIP2A, DNALI1, SYCP2L, DSN1, FBLN5, TRIM36, DCAF4L1, NDP, RASSF3, ACTG2, SLC25A29, ST6GALNAC1, CPVL, COL6A2, ZNF235, TMEM150C, BMERB1, MCM5, RNASET2, PRR15, TUBA4A, CDK1, ZBTB16, RASD1, FRAT2, ID1, PRR19, SSBP2, KCTD15, ELP6, AK5, METTL27, C1orf115, ADAT1, HYCC1, SKAP2, TDRKH, MMP15, IDH2, WDR48, UHRF1, CIART, ETV5, SH2B2, KIF27, ZNF518A, ZNF428, R3HCC1L, GALK1, CENPW, SLC12A6, RACGAP1, POLR3G, WTIP, LCA5L, TAF15, BMF, REM1, MMP2, ZNF256, PRDM1, DDX43, UNG, PPARG, PNLDC1, CSAD, BBS2, SERPING1, CENPK, NANOG, GDPD5, GRB14, SMIM1, IFT122, CLMP, C5orf58, ARHGEF26, DLL3, RFC3, FES, CENPQ, MARCHF8, TAF6L, PACSIN3
Column: mmc13.xls-B_15W_DEGs-Table_5B_Cell-type-specifc_response_genes_with_BMP_signaling_pathway_blockage_of_15_W_tetis
Caption: Supplementary Table S5

Genes (725): ZNF98, ZBTB44, HGF, PRDM1, LRP1B, PTGS1, RPRM, FGF13, DMRT2, PHF7, SLC31A2, NCAPH, SPOCD1, COL5A3, ASPHD1, ACP5, FLI1, PYY, LGALSL, AARD, CAPN13, SCUBE2, PBX1, NFE2L3, TDRP, CDON, KLHL24, NHERF1, ASS1, NCAPG, PIERCE1, FABP3, TMEM163, FGF7, RNF125, CASTOR2, ELF3, DNAJC22, PLEKHA6, RNF32, PDGFA, ANKDD1B, ZNF716, APLN, H1-4, ESCO2, TWIST2, ZNF486, ZNF432, EGLN3, SPATA6, PAIP2B, HS3ST1, GCNT1, LRCH4, DDIAS, SLC7A3, GAGE2A, KIF25, CENPE, SLC34A2, LIN28B, MGP, SH3BGR, GABRQ, TMEM200A, EMX2, PLEKHH3, KLHDC8A, LXN, CD38, STAMBPL1, E2F2, ZIK1, BEND4, COLEC12, SLC6A6, RILPL2, CDH1, HIVEP2, SERPINI1, PDE4D, SLC25A16, SHD, APCDD1, ZFHX4, SLCO1A2, SPAG5, CCPG1, PRAME, SNX10, GLDC, CDCA8, ZCWPW1, DPPA2, OXT, OLR1, ZNF273, FAM89A, YPEL2, FGFR3, PLXNC1, TSACC, MEIOB, APLP1, ABCC2, PROM1, ARAP2, MAF, EDARADD, SLC12A6, DPPA3, TRPM4, XRCC2, RASGEF1A, FAM162B, VENTX, ZNF235, MSLN, CYTH1, ESRP1, SLC30A4, OLFML1, FGD3, PRKG1, SERPINA5, ADD2, CD96, PNLDC1, CCDC74A, QRFPR, ITGA8, TTK, DLGAP1, ARHGAP11A, THBD, FRAT2, COL14A1, TTC39B, ZNF99, USP28, DDX4, ZNF654, SMTNL2, CKAP2L, KLK11, TNNC1, TNNI1, STC2, LLGL2, MFAP5, NCS1, NKX3-1, PPFIA2, LRRC32, LFNG, OOEP, CCDC169, DSCC1, ZNF578, NEK5, AIG1, CIMAP3, FGF9, NAALAD2, UPK3B, LIMS2, ICA1, NTRK1, SALL4, PBXIP1, BCDIN3D, SKA3, PLAC9, SYCP3, MFSD2A, ST6GALNAC1, EPHB6, HAPLN3, SYT2, GLCCI1, TM4SF18, BHLHE41, RARG, ICAM1, DCAF4L1, ADRB2, CNGA1, ARHGAP11B, C3, FBXO15, TMEM88, CECR2, NCAM1, ZNF534, LTBP1, DDX25, SNCG, TROAP, SPRR2F, HCN1, TMEM51, LZTS1, SOX13, LDHD, AEBP1, NDC80, SKA1, NLRP9, CYB561, MAP4K1, VASH1, KBTBD8, C1S, ABHD14B, KCNK1, NOS3, HJURP, GAS1, LRRN4, HAPLN1, TDRKH, ADCY1, GATA5, DPF1, MAGEB2, DSG3, TF, NLRP7, FOXH1, GALNT14, PHKA1, NRCAM, ALDH4A1, TRIML2, UNC5B, INHBB, REEP2, SFRP2, SPSB2, RACGAP1, LUZP4, COL22A1, CA2, FZD5, CPVL, ATP6V1B1, TBC1D14, ADAMTS6, ALDH1A2, PDE4B, C1R, ERCC6L, WDR62, FBLN5, GRHL1, HLA-DRB5, ZNF492, HYAL4, PDE7B, PIWIL1, CXCL14, GRB7, PTGIS, ZFYVE9, ZNF483, CAMK1D, BRCA1, GTSF1, KRT17, FAM117B, MAGEB1, NACC2, SLC2A6, POU5F1B, ADTRP, PIERCE2, IMPA2, FBXL20, CLIC3, CDCA2, TENT5B, RBM24, ZNF729, KHDC3L, SCPEP1, BDKRB1, GFRA1, AMH, TICRR, SYCE1, ZNF728, NTNG1, PCLO, ZNF90, CHI3L2, HDX, SMCO4, WDSUB1, NOS1AP, CYTL1, ZNF560, ELAVL2, OTUD6A, CYP2E1, RASD1, FOXR1, KLF11, THSD4, MAN1C1, CCDC77, CENPA, GAL3ST3, RAB38, CLDN10, TRIM6, DEPDC1B, DCAF4L2, DRP2, ABHD17C, FDCSP, CCDC150, BICC1, GLIPR1, REC8, PCMTD1, CEP192, GNG4, CGN, MARCHF8, DRC11, IGFBP1, KIF27, CDCA3, CTH, DTL, NATD1, ZNF675, SHE, LIMCH1, ZNF577, ARHGEF33, MS4A12, ZNF296, C12orf56, CFAP221, FAM20A, ZNF676, BMP4, ELOVL3, RNASET2, GPHA2, RFLNB, POLR3G, STK26, ABHD12B, GPR137B, SLC67A1, CDC25B, TEC, NEBL, DLX2, DERL3, MTMR10, CDKN1C, CCDC171, CLTRN, LMOD1, CNNM3, ATOSA, SYNM, ACADS, CCDC80, MAP7D2, RAB3D, KLHL35, INCENP, GRAMD1C, NUDT7, SKIDA1, DDIT4L, PIF1, CDC25C, SLC47A1, DAPK1, WDR72, RAB29, FLRT3, ALDH1A3, DAZL, GDF15, GABRA3, EGR1, VASN, HORMAD1, TRIM71, ZNF571, WIPF3, ST6GALNAC5, EEIG2, ME1, BNC1, SIAE, BACH2, PRR15, KIF20A, GRB14, FAM221A, OCLN, IL33R, SMPD3, CPNE5, A4GALT, VRTN, PLEKHF1, CPXM2, SYNGR3, TFAP2C, PSORS1C2, HOOK1, CCNF, MAEL, SLC4A8, DEPDC7, ZNF10, RAB11FIP4, ALDOC, ZNF398, SPESP1, MAGEA4, SMAD6, BRDT, LCA5, FBLN2, MATCAP2, RTN2, SCN9A, METTL27, DZIP3, RBM47, RASGRP2, LMF1, ARHGAP19, MPHOSPH9, GUCA1A, LPL, INA, ZYG11A, HSPB3, LIN28A, MYO5B, ILDR2, CCNA2, TNNT2, TUBA3D, TET1, PRKCB, CCNG2, COL6A3, UGT3A2, IGSF1, GPR160, CHODL, SLC5A7, PRELP, SBSPON, PRSS3, ART5, C4orf33, GKAP1, PPARG, TMEM151A, S1PR5, COL11A1, CATSPERG, CPEB1, GBA3, COX8C, COL8A1, ARHGEF39, PDGFRB, MEF2C, PCDH1, AADAC, VSIG10, ELMO1, SUGCT, SPOCK2, FES, KLF4, SH3TC2, LAMA5, TRPV3, PARM1, ACE, FAM110A, BUB1B, CMTM7, AKAP3, SLITRK4, ZNF616, TCEA3, SACK1D, KRTCAP3, PCDH9, SLC7A4, RAB3C, SLC37A1, HMMR, BSPRY, PSAPL1, NPFF, ARHGAP23, PGF, ADORA2B, PRR9, MBP, HYAL1, KIT, IGF1, TMEM37, ASPNAT, HSPB7, STK31, KCNJ13, CYP2S1, PRODH, DEPP1, TMEM144, PLBD1, METTL25, PPM1N, RASL12, SULF1, TESK2, EFNB3, CFI, SLCO4C1, B3GALT2, GDF3, CD1D, PKD1L2, EFNA1, SH2D3C, EML6, SLC25A35, PLD2, ARHGAP25, FAS, KIAA0825, PIP5K1B, COBL, ANKRD2, CFAP251, RTN4R, LYPD6B, ITLN1, RGS16, IQCH, KIF2C, NOSTRIN, MIA, ZNF214, KIF11, UMODL1, SLC16A10, MST1, SMTN, SEZ6L2, NEDD9, SYNPO2L, CXADR, PNMA2, CMKLR2, MYCL, DPPA5, SOX8, WNT3, PIWIL2, TFCP2L1, PTGER2, CAVIN2, IL17B, VSIR, HRK, ZNF184, STON2, ZNF732, DCDC2, SPINK2, NR6A1, SPC25, SUN3, TGM1, FGFR2, H2AC7, H1-1, NDP, ZNF257, ALPG, CCDC144A, PLK1, ARX, GARIN5A, PARD3B, SPMIP4, AKAP1, MYB, SLCO3A1, C12orf60, CALCOCO1, DTNB, SOSTDC1, CHEK2, SPATA22, FRMD4B, ASPA, HAS1, OBP2A, KLRG2, TUBB8, DOK4, PRKCG, ACTA2, ADAMTS5, TCF21, FLVCR2, MCF2L2, NKAIN4, PPP1R3B, UTF1, ASPM, GIP, RHEBL1, PLCE1, TOB1, PDCL2, PRDM14, DLGAP5, STC1, CLEC4D, PABIR3, FABP4, FOXM1, RHOD, REEP1, HEY2, SEMA7A, ZNF695, ZNF100, ZNF208, STIL, VGF, DDX43, IGSF9, HAND2, SYTL4, HID1, RABL2A, MYLK, IGSF5, SSH3, ST6GALNAC3, NEIL3, RAD54B, EFEMP1, SPEG, B3GNT7, FAM9C, ACVR2B, SPINK5, COBLL1, DMRT1, NELL2, PLXNA4, SFMBT1, PRR19, SUSD2, CACNA2D2, MKI67, TPTE, JADE2, S100Z, GREM1, ESPL1, NRXN2, MSX2, ACOXL, PLSCR4, PDGFD, SGCG, TACC3, TUBB4A, C11orf65, NGEF, EPB41L4A, PSTK, MXD3, CST6, DND1, KCNV2, HYLS1, RBM46, GPX3, AMT, ZAN, C5orf58, LHX9, MYO3A, KIF15, IFT172, FAM110B, KIF14, TNFAIP8, GTSE1, WNT5A, SPSB4, FAM124A, FAM124B, MYOZ2, LRRC69, SCGB3A2, ECRG4, ZDBF2, ZIM2
Column: mmc13.xls-D_7W_DEGs-Table_5D_Cell-type-specific_response_genes_with_BMP_signaling_pathway_blockage_of_7_W_testis
Caption: Supplementary Table S5

Paper: PMC9684167
